Paper: PMC12491044
Source: Rummagene, which extracts columns of genes from supplementary tables. Genes are given as human symbols even where the study used another organism, and not in the table's order.

Column: fgene-16-1597005.nxml-TABLE_2-Gene; Supplementaryfile1.xlsx-Table_S6-Unnamed_1; Supplementaryfile1.xlsx-Table_S7-Table_S8_SMR_analysis_from_GTEx_v8_eQTL_to_MTAG-HOA_FDR_0_05_and_p-HEIDI_0_01; Supplementaryfile1.xlsx-Table_S7-Unnamed_2
Genes (13): ASTN2, COL11A1, COLGALT2, ITIH1, LMX1B, LRIG3, LTBP3, MAPT, RUNX2, SLBP, SMAD3, TGFA, TSEN15

Column: fgene-16-1597005.nxml-TABLE_3-Protein
Genes (6): COLGALT2, ITIH1, LRIG3, MAPT, SMAD3, TGFA

Column: Supplementaryfile1.xlsx-Table_S3-Unnamed_1
Genes (65): ARHGAP27, ARL17B, ASTN2, BBS1, BCL7A, COL11A1, COLGALT2, CRHR1, DEFB134, DEFB136, DPP3, ECM1, FBN2, GLT8D1, GNL3, HDLBP, IFNGR2, ITIH1, ITIH3, ITIH4, KANSL1, LMX1B, LRIG3, LRRC37A, LTBP3, MAPT, MFHAS1, MSRA, MUSTN1, NEK4, NSF, NT5DC2, P3H2, PBRM1, PELI3, PHF7, PLEKHM1, PRPF3, RAPSN, RPRD2, RUNX2, SCYL1, SENP6, SFMBT1, SLBP, SMAD3, SOX7, SPPL2C, STAB1, STH, STIMATE, STIMATE-MUSTN1, SUPT3H, TACC3, TARS2, TGFA, TMEM129, TNC, TRIM32, TSEN15, UQCC5, WNT3, XKR6, ZDHHC24, ZNRD2

Column: Supplementaryfile1.xlsx-Table_S4-Table_S4_The_annotation_based_on_the_result_of_GCTA-fastBAT
Genes (87): APH1A, ARL17A, ARL17B, ASTN2, BAP1, BCL7A, C1orf54, C8orf74, CA14, CIART, CLDN23, COL11A1, COLGALT2, CRHR1, DEFB134, DEFB135, DEFB136, DNAH1, ECM1, EHBP1L1, ERG, ERI1, FAM89B, FGF18, FGFR3, FILIP1, GLT8D1, GNL3, IL31, ITIH1, ITIH3, ITIH4, KANSL1, KLHL42, LMX1B, LRIG3, LRRC37A, LRRC43, LTBP3, MAPT, MFHAS1, MLXIP, MRPS21, MUSTN1, MYO6, NACA2, NCOR2, NEK4, NISCH, NPM1, NSF, NT5DC2, PBRM1, PELI3, PHF7, PPP1R3B, PRAG1, PRPF3, RFLNA, RGL1, RUNX2, SCYL1, SEMA3G, SENP6, SFMBT1, SLBP, SMAD3, SOX7, SPCS1, SPPL2C, STAB1, STH, STIMATE, STIMATE-MUSTN1, SUPT3H, TACC3, TARS2, TGFA, TMEM129, TNC, TNKS, TNNC1, TRIM32, TSEN15, UQCC5, XKR6, ZNRD2

Column: Supplementaryfile1.xlsx-Table_S5-Table_S6_Single_tissue_S-Predixcan_analysis
Genes (12): COL11A1, COLGALT2, ITIH1, LMX1B, LRIG3, LTBP3, MAPT, RUNX2, SLBP, SMAD3, TGFA, TSEN15
